Paper: PMC9328959
Gene lists read by software from the paper's tables and supplementary files (Rummagene). Names were converted to human gene symbols, whatever the organism studied; row order is not kept.

Column: ECAM2022-8336131.nxml--Gene_name
Caption: in QGLSF's treatment of POAG. Plantago asiatica contained the most compounds in the network (**Table 2**)  List of the top 10 genes and APIsPGRPTGS2PTGS1NR3C2NOS2ARADRB2CHRM1DPP4PPARG
Genes (10): PTGS1, PTGS2, CHRM1, DPP4, PGR, ADRB2, AR, PPARG, NOS2, NR3C2
